Paper: PMC11999032
Source: Rummagene, which extracts columns of genes from supplementary tables. Genes are given as human symbols even where the study used another organism, and not in the table's order.

Column: UEG2-13-353.nxml-TABLE_3-Target_Name
Genes (46): AMFR, CLK1, USP5, CLDN3, PPP2R5C, BCL2L1, GRB10, PLAC8, GPR68, RPL37A, RRAS, RALB, TTK, EPCAM, HSP90B1, ACTG1, USP12, KLRB1, PPIA, FASTK, CLDN4, ILKAP, MAP2K4, SLC19A1, VIM, NFATC1, CEACAM1, RAF1, TNFAIP3, CTSC, SH3BP1, TP53, LDHA, TGIF1, E2F1, CFL1, TRIO, SPARC, MAD2L1, HMGN2, RPLP0, IGF2BP3, CLDN9, RPS17, RPL30, PHLDA1
